Paper: PMC11572748
Source: Rummagene, which extracts columns of genes from supplementary tables. Genes are given as human symbols even where the study used another organism, and not in the table's order.

Column: ACN3-11-2987-s001.docx-2-Abbreviation
Genes (15): IL9 CCL5 CCL2 IL2 IL6 IL17A VEGFA IL15 IL13 CXCL10 IL4 IL7 IL10 IL5 IL1RN
